Paper: PMC3885796
Gene lists read by software from the paper's tables and supplementary files (Rummagene). Names were converted to human gene symbols, whatever the organism studied; row order is not kept.

Column: mmc1.docx-0-Gene_symbol
Caption: in a set of genes already associated with bone defects or bone mineral density (**Supplementary Table 1**)  Supplementary Table 1List of genes associated to bone phenotypes
Genes (84): ACAN, ACVR1, ADAM12, ADAM19, ALPL, AMER1, ATP6V1B1, BMP1, BMP2, BMPER, CALCR, CASR, CD44, CER1, CLCN7, COL11A2, COL1A1, COL1A2, CRTAP, CTSK, CYP19A1, CYP27B1, EFTUD2, ESR1, ESR2, EXT1, EXT2, FAM20C, FGFR1, FGFR2, FGFR3, FKBP10, FLNA, FLNB, GALNT3, GNAS, GORAB, HPGD, IBSP, IRX5, LEMD3, LRP4, LRP5, LRP6, NHERF1, OPTN, OSTM1, P3H1, PCNT, PHEX, PLEKHM1, PLOD1, PPIB, PTH, PTH1R, RUNX2, SATB2, SERPINF1, SERPINH1, SHOX, SLC22A11, SLC26A2, SLC29A3, SLC34A1, SLC34A3, SLCO2A1, SMAD3, SMARCAL1, SNX10, SOST, SQSTM1, SYNE2, TCIRG1, TGFB1, TNFRSF11A, TNFRSF11B, TNFSF11, TP53, TRPS1, VDR, WNK4, WNT16, WNT3, WNT3A
